Paper: PMC12051703
Gene lists read by software from the paper's tables and supplementary files (Rummagene). Names were converted to human gene symbols, whatever the organism studied; row order is not kept.

Column: mmc5.xlsx-All_Identified-Gene_names
Genes (851): PABPN1 RPL7 TCP1 CDK8 RPL30 IPO5 GRWD1 PKM YWHAZ HNRNPL EPS15L1 RPL34 SF3B1 H1-2 DENND10 PPP2R1A PUM2 RPL15 COMMD2 SDAD1 ILF2 RNF40 SPIN1 RBBP5 EIF4ENIF1 GEMIN2 DUSP9 DCTN2 SRSF12 YTHDF2 TAB1 SERBP1 KNSTRN VPS53 LRRC57 AP3D1 RPL9 SGF29 FUS ADD3 SMAD3 PRPSAP2 EXOSC4 FMR1 GNL3L RARS1 TRIM28 PRPS1 KRT9 HAUS7 RBM10 RBM42 CLNS1A MAD2L1 TRIM33 PRMT5 H4C1 CKAP5 RPL23 EID3 TRMT112 BUB1 VCPIP1 TUBA1A SACK1D CCDC93 TUBAL3 NCAPH2 SMU1 TUBA1B SPINDOC PUM1 RPS6KB2 PRKAB1 MAP2K2 HNRNPH1 TRIM21 EIF3E TUBA1C SNRPB2 NPM1 TRIP6 EIF3L SNRPE GART DDX1 PRPF19 ABCF3 RPS16 UBL4A SPART RPS7 G3BP2 RAE1 TBC1D15 SMC1A STK26 NARS1 PRKACB DHX29 CNOT6L NOL11 ZC3H14 LUC7L2 NUDT21 CSNK2A1 OBI1 PSMD1 GET4 RPL18 U2AF1 CCDC124 TUBB MKRN2 PRPSAP1 HAUS6 LARP4 PRKAR1A RNH1 RPL27 KRT75 EIF4A1 PDLIM5 VCP TUBA4A PNO1 RNASEH2A UBE2M CLASP2 PURA UPF1 RPS3A THAP11 DYNC1LI2 NELFA GPS1 NELFE EXOC4 MMS19 CSNK2B PDCD6IP MED23 EIF5A2 SRP54 XRCC3 TBC1D4 OTUB1 DYNC2I1 UNC45A CHMP4B COIL SQSTM1 GTF2I NMNAT1 ILF3 VPS4A EIF2B4 VPS35L RXRA CCT5 HPS6 GRB10 COMMD10 PIH1D1 PHC2 SMN1 RBM4B RACGAP1 SF3A2 CCT2 TRA2A RB1 NUP54 ABCE1 FXR1 YWHAQ SRPK1 PTBP1 DHX9 ARF5 NUCLEOLIN FLAD1 PSMC3 RANGAP1 TRIM26 RRM2 TSLIG3A VPS26C EIF3H CCT6A TOM1 AASDHPPT SRRM1 MCM7 NAMPT YTHDF3 RUFY1 NOLC1 IFT56 NCAPG SHOC2 HBA1 EIF4G2 SRSF2 YBX3 CKAP2 DDX20 UBE2E1 NDE1 SH3GLB1 KIF23 MAP3K7 DTWD2 RFC5 AGFG1 KIF11 NOP56 RBM26 CAPNS1 TTC12 YTHDF1 PSME2 UMPS COPB1 IPO4 HBD CNOT1 SRP72 PSMA4 IGF2BP1 TBL1X PARP1 GATAD2A ELAVL1 FUBP3 SCYL3 PSMC5 ACAP2 IARS1 RPL12 PRIM2 KARS1 ALDH18A1 MSI2 CTPS1 VTA1 RPL18A RPL26 NGDN HDLBP ERH LYAR TXLNA POLR2I OXSR1 CDC123 PPP6C EWSR1 GAPDH ETFB RPL13 PSMD8 RPL14 WDR73 ARFIP2 HNRNPA1 PSMD2 RPSA ALB MAGED2 GNL3 COMMD8 UBE2N CDC5L SRRT NSUN2 RPL27A ZCCHC3 RPL17 RPS5 PSMD3 LRRC40 PPP2CB PRKAG1 LIMA1 EHD1 FASN PATZ1 TRIM32 TTC4 RPS27 RBM25 CEP83 RPS26 PSMA1 TRA2B RPL38 ATP5F1A GLRX3 CCDC22 PDCD2L CTNND1 MOV10 KIF2B RPL29 AHSG NUP133 EIF3A DDX52 NTPCR EIF3K KCTD2 RPL28 YWHAH COMMD3 TLE2 COPG2 KCTD12 EIF4E2 KHSRP TUBB4A PABPC1 RBM4 RBMX RPS14 DIS3 RTRAF STAU1 RAF1 XPO5 PRPS1L1 USP22 COMMD9 U2AF2 CCT3 YWHAB UBAP2L SECISBP2 RPS2 PABPC4 EIF2S3 CDK11A EIF4E GATAD2B MBD3 RRN3 ABCF1 FAU CDK1 RPS9 TRAP1 CHEK1 HNRNPH3 ZNF281 TLE3 CDC20 SKP1 SRSF7 HNRNPAB PSMC4 SNRPF DNM2 PSMB2 SMC2 SMAD5 TRAF2 HSPA8 IGBP1 HNRNPU GAK ARCN1 MAPRE2 CDK14 SRSF1 CALM2 TSN RUVBL1 VPS29 CSNK1A1 RPL37A CDC27 PRPF3 HNRNPD RBM22 PPP1R7 EIF3G CPSF7 ARHGAP1 FLII SDCBP AIMP2 SERPINH1 DYNC2I2 H2AC12 KRT5 USP1 KIF2A VPS51 RPL4 CNOT3 LUZP1 MRTFA CNOT9 PRPF40A THRAP3 ARF4 RPL10 DDX39A CAPZA1 SF3B3 IQCB1 ZC3H11A PATL1 MAP2K1 AP2S1 STIP1 RIC8A ARHGEF2 PSMB1 PARVB CDC73 STK38 NELFCD POLR2B MZT2B KRT8 ACTB MOB1B CDC42EP1 AP3B1 DDX3X PICALM TRAPPC5 HNRNPC MED27 DARS1 HNRNPA2B1 EIF4A3 FXR2 API5 COMMD5 ARL1 NUFIP2 CEP43 CEP55 PSPC1 G3BP1 SRSF3 FARSA H2BC12 ZNG1F HNRNPF SAMD4B TSEN34 RPL19 DNAJA2 RPAP3 RPS25 PCBP2 PHF6 RPL3 ASCC1 ATP5F1B SFPQ SUB1 PPP1CC SRP14 KPNA2 ASCC2 BCLAF1 RCN2 RPL24 SSRP1 PRDX6 IGHMBP2 ANKS1A DNM1L USO1 BAG6 TUBB2B SCYL2 ORC6 KHDRBS1 KRT2 RPL35A COPB2 RPL6 TRIP13 RPL23A PSMD11 NSMCE3 SEC23A STK38L RTCB DHX15 RPS28 RAB10 CHERP SNRPD2 KCTD5 SRSF5 CNOT2 FBL SNRPA1 NUDC RADX RPL11 HAUS2 LSM1 IGF2BP3 CUL4B KPNB1 PDLIM7 VPS52 HSPD1 PSMC6 GEMIN4 PHGDH RPS3 HAUS8 AKAP10 RAB5C TARDBP TUBB6 HCFC1 DYNC1LI1 EXOSC6 ZC3HAV1 SYNCRIP SMC3 EIF3B RBBP4 RSU1 PSMD6 NCAPD2 SYDE1 AP2B1 YWHAE CSTF3 CNOT7 RFC1 FAM114A2 HNRNPA0 CTNNA1 RPS20 NAP1L1 NCAPH PSMD12 EIF3M POLR2C CEP78 FHL1 SNX2 RPA1 NCKAP1 RPS8 CHAF1B RIOK1 SUZ12 SNRPD3 CLINT1 PRPF31 NSMCE2 ARF3 HELLS COMMD7 RFC4 TUBB2A AP3S1 PYCR1 DCTN1 SSB LARP1 AHSA1 SEC13 KPNA3 LRCH3 NUP58 PRKAA2 GMPPA RPL32 CNOT10 EIF3I RPRD2 GGA2 CAPRIN1 RPS11 RPS6 NONO PSME3 ZNF598 WDR45 VIM TUBB4B TUBG1 OGT POLDIP3 HRNR RPS4X RPL21 RPLP0 SNF8 INTS11 SNRPD1 ATXN2L EIF2S2 POLR1C RPLP2 PSMG1 RPRD1A SRSF6 RPL13A LTV1 RPL22 EHD4 IRS4 RPL7A YBX1 HDAC1 EPRS1 FIS1 GIGYF2 TTF2 THOC2 THOC3 COPS8 TRUB1 TAB2 INTS14 RPS12 SRP19 NOB1 GTF2B DNAJB6 PELO C1orf35 AMD1 CNOT8 DDX5 MSH2 CNP XRCC6 SAR1A RBM14 TRAFD1 RFC2 TCF25 TMPO PFKL CCT4 ZW10 RPS10 TBP PUF60 RPL10A DDX41 RPS13 KRT18 WDR43 AP1G1 DNAJA1 FBRS MCM4 SMARCAD1 DDB1 RPS19 RUVBL2 ENO1 CSDE1 RPS24 EIF3F TSNAX RPS18 ATXN2 ILK NXF1 POLR2H YKT6 CCT7 BCCIP RPL31 PSMC1 UBA1 RPL36A ACTR1A FAM117B SF3A3 EXOC2 MED17 EEF1G ATXN10 DDX39B CPSF6 RFC3 STAU2 HAUS3 WDR82 CEP97 STOML2 UBTF XRCC5 DCAF7 RPS15A DHX36 CSE1L CNOT11 RPS17 DDX6 CDC7 PMVK IFIT5 MED4 SRSF9 WDR3 KPNA6 DYNLL1 NUP93 CENPM MED30 RPAP2 TELO2 PNMA6A TADA1 PCBP1 PSMD7 TUBGCP4 NPM3 PAICS UBA2 TUBGCP2 RNF138 RBM39 RAVER1 RPL5 MTHFD1 EIF2S1 MTA2 GTF3C3 PSMA5 SLAIN1 SUMO2 RPS23 HNRNPK EEF1A1 TK1 BYSL RACK1 RAN NELFB MRTO4 MLF2 MATR3 AP3M2 HNRNPA3 COPS3 KCTD17 HAUS1 COPZ1 ORC2 DDX19A TRIM65 CLASP1 CHLSN HSPA1B EIF4B TNPO1 NOP58 CCT8 KPNA1 PSMA2 HNRNPDL SF3A1 LIN9 PRKAR2A KRT19 RPLP1 EXOSC8 SCAF4 XPO1 MAP7D3 MTHFD2 DDX17 USP10 KRT1 VAT1 DHX30 NUBP2 DPY30 COMMD4 PSMC2 EEF2 TRIM25 SRP68 CACUL1 STRAP PDS5A PA2G4 MAT2A ABHD14B FAM91A1 DRG1 H3-5 BZW1 MAGED1 HSP90AB1 EIF3C MAP2K7 INTS4 SCYL1 U2SURP SNRPB HNRNPM EIF3J BUB3 BAIAP2 EFTUD2 PRKACA FEN1 RPL8 RAD51C AP1B1 HSP90AA1 SF3B2 STAG2 SF3B6 MED8 DAZAP1 MID1 LDLRAP1 IFI44 SNAPC1 UBE2S TXNDC12 KRT10 EXOC5 INTS3 AURKB WDR77 HNRNPUL1 RPS15 CDK2 CACYBP PDXDC1 IK RBM27 DLST STX17 NCDN EEF1D UBC EIF3D

Column: mmc5.xlsx-Interacting_Protein_Candidates-Gene_names
Genes (26): RPRD1A CDK1 DENND10 COMMD10 COMMD3 PABPC1 YWHAB CCDC22 YWHAZ DDX6 VPS35L HNRNPM CSE1L CCDC93 COMMD8 NUP93 STAU1 HSP90AB1 HSP90AA1 DNAJA2 RUVBL1 KPNA2 ATP5F1A COMMD9 SMC3 FXR2
